Paper: PMC11993957
Source: Rummagene, which extracts columns of genes from supplementary tables. Genes are given as human symbols even where the study used another organism, and not in the table's order.

Column: 13287_2025_4297_MOESM1_ESM.docx-0-Gene
Genes (14): IL1RN, TLR3, HMOX1, TGFB1, IDO1, TNFAIP6, PDGFB, IL10, PTGS2, BDNF, IL4, VEGFA, RPL13A, IGF1
